Paper: PMC8047657 (part 2 of 2)
Source: Rummagene, which extracts columns of genes from supplementary tables. Genes are given as human symbols even where the study used another organism, and not in the table's order.

Column: ao0c05513_si_002.xlsx-Table_S3-Unnamed_1
Caption: ao0c05513_si_002.xlsx
Genes (9): ALG5, BMPR2, CREBBP, DCP1B, PDF, SKI, SMAD1, SMAD2, SMAD6

Column: ao0c05513_si_002.xlsx-Table_S5-Unnamed_7
Caption: ao0c05513_si_002.xlsx
Genes (1690): A2M, AARS1, ABCB7, ABCC1, ABCE1, ABCF1, ABCF3, ABHD14B, ACAA1, ACAA2, ACADVL, ACAT1, ACBD3, ACE, ACLY, ACO1, ACO2, ACOT13, ACOT7, ACOT9, ACP1, ACP2, ACSL3, ACTA1, ACTG1, ACTN1, ACTN4, ACTR1A, ACTR2, ACTR3, ADD1, ADD3, ADGRB3, ADH1B, ADH5, ADIRF, AGFG1, AGO2, AGPS, AHCY, AHCYL2, AHNAK, AHNAK2, AHSA1, AHSG, AIDA, AIFM1, AIMP1, AIMP2, AIP, AK1, AK2, AK3, AKAP12, AKR1A1, AKR1B1, AKR1C2, AKR1C3, ALCAM, ALDH18A1, ALDH1A3, ALDH1L2, ALDH2, ALDH3A2, ALDH7A1, ALDH9A1, ALDOA, ALDOC, ALG2, ALS2CL, AMPD2, ANP32A, ANP32B, ANPEP, ANXA1, ANXA11, ANXA2, ANXA4, ANXA5, ANXA6, ANXA7, AP1B1, AP1G1, AP1M1, AP1S1, AP2A1, AP2A2, AP2B1, AP2M1, AP2S1, AP3B1, AP3D1, AP3M1, AP3S1, APEX1, API5, APMAP, APOBEC3C, APOL2, APRT, ARCN1, ARF1, ARF4, ARF5, ARFGAP3, ARGLU1, ARHGAP1, ARHGAP17, ARHGDIA, ARHGEF2, ARHGEF7, ARL2, ARL6IP1, ARL6IP5, ARL8A, ARMC10, ARPC1A, ARPC1B, ARPC2, ARPC3, ARPC4, ARPC5, ARPC5L, ARSA, ARSB, ASMTL, ASNS, ASPH, ASS1, ATAD3B, ATE1, ATG3, ATIC, ATL3, ATOX1, ATP1A1, ATP1B3, ATP2A2, ATP2B1, ATP2B4, ATP5F1A, ATP5F1B, ATP5F1C, ATP5F1D, ATP5IF1, ATP5MC2, ATP5ME, ATP5MG, ATP5PB, ATP5PD, ATP5PO, ATP6V0A1, ATP6V0D1, ATP6V1A, ATP6V1B2, ATP6V1C1, ATP6V1D, ATP6V1E1, ATP6V1H, ATXN10, BAG2, BAG6, BANF1, BASP1, BAX, BCAP31, BCAT1, BCAT2, BCL2L2-PABPN1, BCLAF1, BDH2, BLOC1S4, BLVRB, BOLA2-SMG1P6, BPNT1, BRS3, BSG, BTF3, BZW1, BZW2, C12orf57, C12orf75, C1QBP, CACNA2D1, CACYBP, CAD, CALD1, CALM2, CALR, CALU, CAMK2D, CAND1, CANX, CAP1, CAPG, CAPN1, CAPN2, CAPNS1, CAPRIN1, CAPZA1, CAPZA2, CAPZB, CARHSP1, CARS1, CARS2, CAST, CAT, CAV1, CAV2, CAVIN1, CAVIN2, CAVIN3, CBR1, CBR3, CBS, CBX3, CBX5, CCAR2, CCDC22, CCDC8, CCN1, CCS, CCT2, CCT3, CCT4, CCT5, CCT6A, CCT7, CCT8, CD151, CD44, CD47, CD59, CD63, CD81, CD9, CD99, CDC34, CDC37, CDC42, CDC42BPB, CDIPT, CDK5RAP3, CDV3, CEBPZ, CEMIP, CEP170, CETN2, CFL1, CFL2, CHCHD3, CHMP1A, CHMP1B, CHMP2A, CHMP5, CHORDC1, CHP1, CHTOP, CIAO2B, CIAPIN1, CKAP4, CKAP5, CKB, CLIC1, CLIC3, CLIC4, CLIP1, CLNS1A, CLPTM1, CLTA, CLTB, CLTC, CMBL, CMPK1, CNDP2, CNKSR2, CNN2, CNN3, CNP, CNPY2, COL12A1, COL14A1, COL1A1, COL1A2, COL3A1, COL5A1, COL6A1, COL6A2, COL6A3, COLEC12, COLGALT1, COMMD1, COMMD6, COMT, COPA, COPB1, COPB2, COPE, COPG1, COPG2, COPS2, COPS3, COPS4, COPS5, COPZ1, CORO1B, CORO1C, COTL1, COX4I1, COX5A, COX5B, COX7A2, CPNE1, CPNE3, CPPED1, CPQ, CPT1A, CRABP2, CRELD2, CRIP1, CRK, CRKL, CRTAP, CRYAB, CRYZ, CS, CSDE1, CSE1L, CSNK2B, CSRP1, CST3, CSTB, CTBP2, CTCF, CTHRC1, CTNNA1, CTNNB1, CTNND1, CTSA, CTSB, CTSD, CTSL, CTTN, CUL2, CUL4B, CUL5, CUTA, CYB5A, CYB5R3, CYCS, CYFIP1, CYGB, CYP20A1, CZIB, DAB2, DAD1, DARS1, DBI, DBN1, DBNL, DCD, DCN, DCPH1, DCTD, DCTN1, DCTN2, DCTN3, DDAH1, DDAH2, DDB1, DDOST, DDRGK1, DDX1, DDX17, DDX19B, DDX21, DDX39B, DDX3X, DDX46, DDX5, DDX6, DECR1, DEK, DENR, DHRS4, DHRS7, DHX15, DHX9, DIABLO, DLAT, DLD, DLG1, DLST, DNAAF1, DNAJA1, DNAJB1, DNAJB11, DNAJB4, DNAJC10, DNAJC8, DNASE2, DNM1L, DNM2, DOCK7, DPM3, DPP3, DPP4, DPP7, DPYSL2, DPYSL3, DPYSL4, DR1, DRG1, DSP, DST, DSTN, DTYMK, DUT, DYNC1H1, DYNC1I2, DYNC1LI1, DYNLL1, DYNLRB1, DYNLT1, EBNA1BP2, ECH1, ECHDC1, ECHS1, ECI1, ECI2, ECPAS, EEA1, EEF1A1, EEF1B2, EEF1D, EEF1G, EEF2, EFHD2, EGFR, EHD1, EHD2, EIF2B2, EIF2B5, EIF2D, EIF2S1, EIF2S2, EIF2S3, EIF3A, EIF3B, EIF3CL, EIF3D, EIF3E, EIF3F, EIF3G, EIF3H, EIF3I, EIF3J, EIF3K, EIF3L, EIF3M, EIF4A1, EIF4A2, EIF4A3, EIF4B, EIF4E, EIF4G1, EIF4G2, EIF4H, EIF5, EIF5A, EIF6, ELAVL1, ELMO2, ELOB, ELOC, EMC1, EMC10, EMC2, EMD, EML4, ENAH, ENG, ENO1, ENO2, EPB41L2, EPB41L3, EPDR1, EPHX1, EPRS1, EPS15L1, EPS8L2, ERAP1, ERLEC1, ERLIN1, ERLIN2, ERMP1, ERO1A, ERP29, ERP44, ESD, ESYT1, ESYT2, ETF1, ETFA, ETFB, ETHE1, EWSR1, EXOC4, EXOC5, EZR, FABP3, FABP5, FAF2, FAHD1, FAM114A1, FAM120A, FAM3C, FAP, FARSB, FASN, FAU, FBL, FBN1, FDPS, FERMT2, FH, FHL1, FHL2, FKBP10, FKBP3, FKBP4, FKBP7, FKBP8, FKBP9, FLG, FLG2, FLII, FLNA, FLNB, FLNC, FLOT1, FMC1-LUC7L2, FN1, FNDC3A, FNTA, FSCN1, FSTL1, FTH1, FTO, FTSJ3, FUBP1, FUS, FXR1, FYCO1, G3BP1, G3BP2, G6PD, GAA, GALK1, GALNT2, GANAB, GAPDH, GART, GBA1, GBE1, GBP1, GBP3, GCLM, GCN1, GDI1, GDI2, GET3, GFPT1, GFPT2, GGH, GIGYF2, GIPC1, GJA1, GLB1, GLG1, GLO1, GLRX3, GLS, GLT8D1, GLTP, GLUD1, GMFB, GMPPA, GMPPB, GMPS, GNA11, GNA13, GNAI2, GNAS, GNB1, GNB4, GNG12, GNL1, GNL2, GNS, GOLGA3, GOLGB1, GOLIM4, GOPC, GORASP2, GOT1, GOT2, GPD2, GPI, GPNMB, GPX1, GPX4, GPX8, GRAMD1C, GRHPR, GRN, GRPEL1, GSDME, GSN, GSPT1, GSR, GSS, GSTK1, GSTM3, GSTO1, GUK1, GYG1, H1-0, H1-3, H1-5, H2AC7, H2AX, H2AZ1, H2BC3, H2BC5, H3C13, H4C13, H6PD, HACD3, HACL2, HADH, HADHA, HADHB, HARS1, HBA1, HBS1L, HDGF, HDLBP, HEBP1, HERC4, HEXA, HEXB, HGS, HIBADH, HINT1, HK1, HK2, HM13, HMGA1, HMGA2, HMGB1, HMGB2, HMGCL, HMGN2, HMOX1, HNRNPA0, HNRNPA1, HNRNPA2B1, HNRNPA3, HNRNPAB, HNRNPC, HNRNPD, HNRNPDL, HNRNPF, HNRNPH1, HNRNPH2, HNRNPH3, HNRNPK, HNRNPL, HNRNPLL, HNRNPM, HNRNPR, HNRNPU, HNRNPUL2, HOOK3, HP1BP3, HPRT1, HRNR, HSD17B10, HSD17B12, HSD17B4, HSP90AA1, HSP90AB1, HSP90B1, HSPA1B, HSPA4, HSPA5, HSPA8, HSPA9, HSPB1, HSPB6, HSPD1, HSPE1, HSPE1-MOB4, HSPH1, HUWE1, HYOU1, IAH1, IARS1, IARS2, IDE, IDH1, IDH3A, IDH3B, IFI16, IFIT1, IGBP1, IGF2BP2, IGF2BP3, IGFBP4, IGFBP7, IKBIP, ILF2, ILF3, ILK, ILKAP, IMMT, IMPDH2, INF2, IPO4, IPO5, IPO7, IPO9, IQGAP1, IST1, ITFG2, ITGA2, ITGA5, ITGAV, ITGB1, ITIH3, ITPR3, ITSN1, ITSN2, IVD, IWS1, JUND, KANK2, KARS1, KCTD12, KDSR, KHDRBS1, KHSRP, KIF1A, KIF5B, KLC1, KPNA1, KPNA3, KPNA6, KPNB1, KRT1, KRT10, KRT14, KRT18, KRT19, KRT2, KRT5, KRT7, KRT9, KTN1, KYAT3, L3HYPDH, LAMA4, LAMB2, LAMC1, LAMP1, LAMTOR2, LAP3, LARP1, LARS1, LASP1, LDHA, LDHB, LEMD2, LETM1, LGALS1, LGALS3, LIMA1, LIMS1, LMAN1, LMAN2, LMF2, LMNA, LMNB1, LMNB2, LMO7, LNPK, LOC102724594, LONP1, LOX, LPCAT1, LRP1, LRPAP1, LRPPRC, LRRC47, LRRC59, LRRFIP1, LRTM3, LSM2, LSM4, LSM7, LSM8, LSS, LTA4H, LTBP2, LXN, LYPLA1, LYPLAL1, LZIC, LZTR1, M6PR, MACF1, MACROH2A1, MACROH2A2, MAGED2, MAGOHB, MAN2B1, MANF, MAP1A, MAP1B, MAP1LC3B2, MAP1S, MAP2K2, MAP4, MAP4K4, MAP7D1, MAPK1, MAPK14, MAPK3, MAPRE1, MARCKS, MAT2A, MAT2B, MATR3, MBD3, MCM2, MCM3, MCM4, MCM5, MCTS1, MCU, MDH1, MDH2, MDN1, ME1, MFAP1, MGARP, MICOS13, MIEN1, MLEC, MNS1, MOGS, MPRIP, MPST, MRC2, MRPL12, MRPL40, MRPL43, MRPS9, MRRF, MSN, MT-CO2, MT1F, MT1X, MT2A, MTAP, MTHFD1, MTHFD2, MTMR9, MTPN, MTREX, MTX1, MVP, MXRA7, MYADM, MYBBP1A, MYDGF, MYG1, MYH10, MYH9, MYL12A, MYL6, MYO1B, MYO1C, MYOF, NAA15, NACA, NAE1, NAGA, NAGK, NAMPT, NANS, NAP1L1, NAP1L4, NAPA, NARS1, NCEH1, NCKAP1, NCLN, NCSTN, NDRG1, NDUFA12, NDUFB10, NDUFS1, NDUFS3, NEDD8-MDP1, NEK7, NENF, NES, NEXN, NFKB2, NHP2, NIBAN1, NIBAN2, NLN, NME1, NME1-NME2, NMT1, NNMT, NNT, NOMO1, NONO, NOP16, NOP2, NOP56, NOP58, NPC2, NPEPPS, NPM1, NPTN, NQO1, NQO2, NR3C1, NRAS, NRBP1, NSA2, NSF, NSFL1C, NT5E, NUCB1, NUCB2, NUCKS1, NUCLEOLIN, NUDC, NUDCD1, NUDT4, NUDT5, NUMA1, NUP107, NUP133, NUP160, NUP205, NUP214, NUP54, NUP85, NUP93, NUTF2, NXN, OAT, OCIAD1, OGDH, OGT, OLA1, OPA1, OPTN, OSBPL3, OSTC, OTUB1, P3H1, P3H3, P4HA1, P4HA2, P4HB, PA2G4, PABPC1, PABPC4, PACSIN2, PAFAH1B1, PAICS, PAK2, PALLD, PAPSS1, PAPSS2, PARK7, PARP4, PARVA, PBXIP1, PC, PCBP1, PCBP2, PCK2, PCMT1, PCNA, PCOLCE, PCYOX1, PDAP1, PDCD11, PDCD4, PDCD6IP, PDHA1, PDHB, PDHX, PDIA3, PDIA4, PDIA5, PDIA6, PDLIM7, PDS5B, PDXK, PDXP, PDZD7, PEA15, PEBP1, PEDS1-UBE2V1, PEF1, PEPD, PFDN1, PFDN2, PFDN5, PFDN6, PFKL, PFKM, PFKP, PFN1, PFN2, PGAM1, PGD, PGK1, PGLS, PGM1, PGM2, PGM3, PGRMC1, PGRMC2, PHB1, PHB2, PHGDH, PHPT1, PICALM, PIGR, PIGS, PIK3C3, PIP4K2B, PITPNB, PITRM1, PKM, PLA2G15, PLA2G4A, PLAT, PLBD2, PLCB3, PLCD1, PLCH1, PLD3, PLEC, PLEKHO2, PLIN3, PLOD1, PLOD2, PLOD3, PLP2, PLPP3, PLS3, PLSCR3, PML, PMPCB, PNP, POFUT1, POGLUT3, POLR1C, POLR2E, POLR2J, PPA1, PPIA, PPIB, PPIC, PPL, PPM1G, PPME1, PPP1CA, PPP1CB, PPP1R12A, PPP1R18, PPP1R7, PPP2CB, PPP2R1A, PPP2R2A, PPP2R5E, PPP3CA, PPP3R1, PRAF2, PRDX1, PRDX2, PRDX3, PRDX4, PRDX5, PRDX6, PREP, PRKACA, PRKAG1, PRKAR1A, PRKAR2A, PRKCA, PRKCSH, PRKDC, PRMT1, PRMT5, PRPF19, PRPF40A, PRPF8, PRPS1, PRSS1, PSAP, PSAT1, PSEN1, PSMA1, PSMA2, PSMA3, PSMA4, PSMA5, PSMA6, PSMA7, PSMB1, PSMB2, PSMB3, PSMB4, PSMB5, PSMB6, PSMB7, PSMC1, PSMC2, PSMC3, PSMC4, PSMC5, PSMC6, PSMD1, PSMD11, PSMD12, PSMD13, PSMD14, PSMD2, PSMD3, PSMD4, PSMD5, PSMD7, PSMD8, PSMD9, PSME1, PSME2, PSME3, PTBP1, PTGES, PTGES3, PTGIS, PTGR1, PTK7, PTMA, PTMS, PTPN11, PTPN23, PTTG1IP, PUF60, PURA, PVR, PXDN, PYCR1, PYGB, PYGL, PYGM, PYM1, QNG1, RAB10, RAB11B, RAB13, RAB14, RAB18, RAB1A, RAB1B, RAB21, RAB23, RAB2A, RAB32, RAB35, RAB3B, RAB5A, RAB5C, RAB6A, RAB7A, RAB8A, RAB8B, RAC1, RACK1, RAD23A, RAD23B, RAI14, RALA, RALB, RALY, RAN, RANBP1, RANBP2, RANBP3, RANGAP1, RAP1B, RAP1GDS1, RAP2A, RARS1, RBBP7, RBM25, RBM39, RBM42, RBM8A, RBMX, RBPMS, RCC1, RCN1, RCN2, RCN3, RDH11, RDX, RECQL, REEP5, RER1, REXO2, RFC4, RGS10, RHOA, RHOC, RHOG, RNH1, RNPEP, RNPS1, RO60, RPA2, RPL10, RPL10A, RPL11, RPL12, RPL13, RPL13A, RPL14, RPL15, RPL17-C18orf32, RPL18, RPL18A, RPL19, RPL21, RPL22, RPL23, RPL23A, RPL24, RPL26, RPL27, RPL27A, RPL28, RPL29, RPL3, RPL30, RPL31, RPL32, RPL34, RPL35, RPL35A, RPL36, RPL38, RPL4, RPL5, RPL6, RPL7, RPL7A, RPL8, RPL9, RPLP0, RPLP1, RPLP2, RPN1, RPN2, RPS10-NUDT3, RPS11, RPS12, RPS13, RPS14, RPS15, RPS15A, RPS16, RPS17, RPS18, RPS19, RPS2, RPS20, RPS21, RPS23, RPS24, RPS25, RPS26, RPS27A, RPS28, RPS3, RPS3A, RPS4X, RPS4Y1, RPS5, RPS6, RPS7, RPS8, RPS9, RPSA, RRAS, RRAS2, RRBP1, RRP12, RSL1D1, RSU1, RTCA, RTCB, RTN3, RTN4, RTRAF, RUVBL1, RUVBL2, S100A10, S100A11, S100A13, S100A16, S100A4, S100A6, S100A8, SAE1, SAFB, SAMD9, SAP18, SAR1A, SAR1B, SART1, SBDS, SCARB2, SCFD1, SCP2, SCRN1, SCYL1, SDF4, SEC11A, SEC13, SEC22B, SEC23A, SEC24B, SEC24C, SEC24D, SEC31A, SEC61A1, SEC61G, SEC63, SEL1L, SELENBP1, SELENOS, SERBP1, SERINC1, SERPINB2, SERPINB6, SERPINC1, SERPINE2, SERPINH1, SET, SF1, SF3A1, SF3B1, SF3B2, SF3B3, SFPQ, SFXN1, SGSH, SGTA, SH2D4A, SH3BGRL, SH3BGRL3, SH3GL1, SH3GLB1, SHFL, SHMT2, SKIC8, SKP1, SLC16A2, SLC16A3, SLC25A1, SLC25A11, SLC25A22, SLC25A24, SLC25A3, SLC25A5, SLC25A6, SLC35F6, SLC39A14, SLC39A7, SLC3A2, SLC4A7, SLC7A5, SLFN5, SLK, SMC2, SMCHD1, SMPD1, SMS, SND1, SNRNP200, SNRNP70, SNRPB, SNRPD1, SNRPD2, SNRPD3, SNRPE, SNRPF, SNRPG, SNTB2, SNU13, SNX1, SNX12, SNX18, SNX2, SNX3, SNX6, SNX9, SOAT1, SOD1, SOD2, SPAG9, SPARC, SPART, SPATS2L, SPC25, SPCS2, SPCS3, SPPL2A, SPTAN1, SPTBN1, SQOR, SQSTM1, SRA1, SRM, SRP14, SRP54, SRP68, SRP72, SRP9, SRRT, SRSF1, SRSF2, SRSF3, SRSF4, SRSF5, SRSF7, SSB, SSBP1, SSR1, SSR3, SSR4, SSRP1, ST13, STAM, STAT1, STAT2, STAT3, STAU1, STIP1, STK24, STK3, STMN1, STOM, STOML2, STRAP, STT3A, STT3B, STUB1, STX12, STX4, STXBP1, STXBP3, SUCLA2, SUCLG1, SUCLG2, SULF1, SUMO2, SUN2, SUPT16H, SUPT5H, SURF4, SVIL, SWAP70, SYMPK, SYNCRIP, TAF15, TAGLN, TAGLN2, TALDO1, TARDBP, TARS1, TAX1BP3, TBC1D2, TBCA, TBCB, TBCC, TCEAL3, TCERG1, TCP1, TES, TF, TFAM, TFG, TFRC, TGOLN2, THBS1, THOP1, THRAP3, THY1, TIMM13, TIMM44, TIMP1, TJP1, TKFC, TKT, TLN1, TLN2, TM9SF3, TMA7, TMBIM1, TMCO1, TMED1, TMED10, TMED2, TMED7-TICAM2, TMED9, TMEM109, TMEM165, TMEM214, TMEM263, TMEM43, TMOD2, TMOD3, TMPO, TMSB10, TMSB4X, TMX1, TMX3, TNPO1, TNXB, TOM1, TOMM20, TOMM22, TOMM34, TOMM40, TOMM6, TOMM70, TOP1, TOR1AIP1, TP53BP1, TPBG, TPD52L1, TPD52L2, TPI1, TPM1, TPM2, TPM3, TPM4, TPP1, TPP2, TPR, TPT1, TRAPPC3, TRIM25, TRIM28, TRIOBP, TRIP10, TRIP12, TRMT112, TSN, TSPAN3, TSPO, TST, TUBA1A, TUBA1C, TUBA4A, TUBAL3, TUBB, TUBB2A, TUBB3, TUBB4B, TUBB6, TUBG2, TUBGCP2, TUFM, TWF1, TWF2, TXLNA, TXN, TXNDC17, TXNDC5, TXNL1, TXNRD1, U2AF2, UACA, UAP1, UBA1, UBA2, UBAP2L, UBE2D2, UBE2L3, UBE2M, UBE2N, UBFD1, UBL4A, UBL5, UBQLN1, UCHL1, UCHL3, UFL1, UGDH, UGGT1, UGP2, UNC45A, UPF1, UQCRB, UQCRC1, UQCRC2, URM1, UROD, USO1, USP14, USP5, UTRN, VAMP3, VAMP5, VAMP7, VAPA, VAPB, VARS1, VASN, VASP, VAT1, VAT1L, VBP1, VCL, VCP, VDAC1, VDAC2, VDAC3, VIM, VPS18, VPS29, VPS35, VTA1, VTN, WARS1, WASHC3, WDFY1, WDR1, WDR18, XAB2, XPNPEP1, XPO1, XPO4, XPOT, XRCC5, XRCC6, YAP1, YARS1, YARS2, YBX1, YKT6, YWHAB, YWHAE, YWHAG, YWHAH, YWHAQ, YWHAZ, ZC3H15, ZC3HAV1, ZDHHC7, ZMPSTE24, ZNF326, ZPR1, ZYX
